Source: Rummagene, which extracts columns of genes from supplementary tables. Genes are given as human symbols even where the study used another organism, and not in the table's order.

Genes (18): CHCHD2 DLGAP2 FAM50B GNAS KLF17 KREMEN2 LLPH MUC12 NOTCH1 PEBP4 PTCHD3 SLC9A3 SNX20 SPATC1L TMEM61 WDR27 ZNF331 ZNF597
Column: ncomms7363-s3.xlsx-Validation_Results-Closest_Gene
Caption: Supplementary Data 2Targeted bisulfite PCR and sequencing validation of select IM regions

Genes (18): CHCHD2 DLGAP2 FAM50B GNAS KLF17 KREMEN2 LLPH MUC12 NOTCH1 PTCHD3 RUNX1 SLC9A3 SNX20 SPATC1L TMEM61 WDR27 ZNF331 ZNF597
Column: ncomms7363-s3.xlsx-Primers-Nearest_gene_name
Caption: Supplementary Data 2Targeted bisulfite PCR and sequencing validation of select IM regions

Paper: PMC4333717
